Paper: PMC9831943
Source: Rummagene, which extracts columns of genes from supplementary tables. Genes are given as human symbols even where the study used another organism, and not in the table's order.

Column: main.nxml--Writer
Caption: regulatory pathways in patients has implications for diagnosis and therapy to human kidney diseases (**Table 3**)  Diagnostic, therapeutic implications and future opportunitiesEnzymeMETTL14METTL3YTHDF1FTO
Genes (10): CBLL1, METTL14, METTL16, METTL3, METTL5, TRMT112, VIRMA, WTAP, ZC3H13, ZCCHC4

Column: main.nxml--Reader
Genes (5): ELAVL1, FMR1, HNRNPA2B1, HNRNPC, LRPPRC

Column: main.nxml--Enzyme
Genes (5): ALKBH5, FTO, METTL14, METTL3, YTHDF1
